Gene lists read by software from the paper's tables and supplementary files (Rummagene). Names were converted to human gene symbols, whatever the organism studied; row order is not kept.

Genes (128): CTTN MCF2L2 IGF2BP1 MYO6 SLC25A5 RPS6 RPS3A KHDRBS1 TPM1 PDHA1 RACK1 ZNF839 CTSZ SQSTM1 SYNCRIP MAP4 PLS3 RAN MYH10 MYO1D DLAT RBM14 EVA1A MSN TPM4 MYL12B MACF1 SLC25A6 YWHAG MYO5A NUDT16L1 KRT17 KRT75 DDX3X RPL18A RPL6 AKAP8L LNPK RTCB TPM3 LRRC59 HSPA8 RPL7A FUS EIF4A2 HNRNPA3 PABPC1 IQGAP3 HSPD1 UBAP2L EEF2 PEX5 PA2G4 FXR1 CKM SLC3A2 PDHX MYH9 RPS7 KRT12 ARPC1B HNRNPDL CORO2B HSP90B1 DDX5 CALR LDHA TUBA4A FLNB RPS25 ENO1 HNRNPH2 RPL15 PKM CECR2 ACTB OCIAD1 DDX1 TIA1 ACTA1 LASP1 HECTD4 RPS4X PPP2CA VIM MYO1C KRT5 CAPZB TCP1 HNRNPA1 MYO18A PLG RPS2 KRT6A HSPA5 TUBB4B CSF2RB ARF1 EIF4A3 ANXA2 HSP90AB1 RPL4 RPL3 YWHAZ NPM1 RPS3 GAPDH HNRNPA2B1 PTBP1 YWHAE ATAD3A TMCO1 KRT19 ATP5F1A LIMA1 GNAI3 SEC16A ACTR3 HNRNPM NUCLEOLIN IMMT HSP90AA1 ARPC1A HNRNPH3 MYO1B RPS8 RPLP0 RPL8
Column: spectrum.03120-24-s0003.xlsx-PA-Unnamed_2

Genes (350): NUCLEOLIN NOP53 TUBA3E RPS5 RPS15A UBA52 RPL23A NHP2 EHD2 CAPZA2 RPL23 KRT12 CALM1 EBNA1BP2 ZC2HC1A TUBA4A ARGLU1 RPL21 MARK3 CCT7 GMFB SPON1 VDAC2 EEF1A1 RPL28 ATP5F1C PPIL4 LSM14A RPS28 ELAVL1 DNTTIP2 RPS12 CLK4 ATAD3A LARP7 ATP5F1D RO60 RPS10 PABPC1 DHX35 PRPF3 POLDIP3 GAPDH RPS15 PPIL1 RPL10A RAI14 PRPF38B NUMA1 TPM3 EIF4H PRDX1 DNAJC19 SPTBN1 KRR1 TIMP3 DSTN CACTIN RPL12 RPS24 RPL31 KPNA3 TOP1 RPS27 SLC25A5 RPS4X NOP56 SSBP1 MYH9 KRT15 GNL3 SNRPA1 RPS23 MYO1B SF3B1 GOLM1 MYH10 GNL2 DNAJC9 RPS26 RPS19 MAP7D1 EMP2 ALYREF RPS17 LGMN KRT17 CAVIN2 HNRNPA1 LUC7L RPL30 TPM4 RPL7 THYN1 SPTAN1 FXR1 MRPS12 TFPI FKBP11 CHTOP HNRNPM ITGA6 LLPH TAF9 EFTUD2 WDR83 TAF2 CWC25 FYTTD1 BUB1 SNRNP27 RPL24 LMNA RPS13 ANXA2 RPL11 UTP3 AHNAK2 NSA2 RPS27A PRPF38A ACTC1 ASF1A YME1L1 CNP HSP90AA1 TBL3 MYO1D ESCO2 LUC7L3 ZNF512 RPS3 UTP4 PKM ACTB TRNT1 CNN2 INPP5A NIFK HIP1 ACTR2 CORO2B DES EIF4A3 RPL37A RPL7A MRPS14 KRT5 IMP4 HSPA5 RPL36 MYL6 LIMA1 RPS2 GSN UTP11 CASC3 THRAP3 CNN3 RPS8 SNRPB TPM1 CALD1 EFHD1 H1-10 CCDC86 TAF1 UTP14A RPL38 YWHAQ MKI67 RBM27 CNBP GNAI3 DDX3X R3HDM1 RPS3A KRT75 SFPQ UQCC5 UNC45A FAM120A RPS16 RIOX1 TMCO1 MOV10 MPRIP RPL34 DSP JAKMIP2 RPL36A RPL10 ACTR3 SVIL TUBB4B RPL15 TCOF1 ENO1 RPL22 SFSWAP TMOD3 SNRNP200 BCLAF3 SLC25A3 G3BP1 PPP1CB LASP1 MYL12B CORO7 SLC25A6 RAN RPL35 CWF19L2 AP3S1 PRPF19 TAF3 FAU NOB1 TCP1 RSRC2 SNW1 KRT20 PRPF6 RPL13 RPL29 IMMT HMGA1 TFAM ARF1 LUC7L2 ATP6V0E1 MYO5A ATP5MF HNRNPH2 TAF15 CDC123 MATR3 EIF4A2 CCN1 RPL8 SF3B6 DKC1 HNRNPK HNRNPA2B1 RPL6 RPL32 RPL35A TUBA4B CTSZ RBM39 SP2 PXMP4 PUF60 SF3A1 SSB ARPC4 YBX1 RPS20 DDX5 YY2 MAP4 NUDT16L1 RPL27A BCAP31 CAV1 HSPA1A RACK1 RPS14 ARPC2 NOL12 PCMT1 ERH MACROH2A1 IL36RN SRSF11 MAP7D3 SERBP1 CCDC59 SDR16C5 HSPA9 TAF4 PNO1 MYO1C H2AZ2 MRPL16 VIM HSPA8 DDX17 CHCHD3 PPIB IQGAP3 CDK11A CCN2 CSRP1 NKAP RPL19 RPL3 CTTN HNRNPA3 DBN1 HNRNPU AP2M1 GAR1 KRT19 TAF8 RPS25 CTSB MFAP1 ESF1 ACTG2 RPLP1 DDX6 RPL18A TAF5 NOP16 JAGN1 RPL14 PPIA FIP1L1 SNRPD3 JUP RSBN1L KPNB1 UBAP2L HSPD1 RAP1A CAPZB RPS7 CDK17 DYNLL2 STAU1 RPS29 SNRPD2 RPL9 RBM33 SUB1 SNRPD1 RPLP2 RPL27 KRT6A SNRPE PTCH2 HSP90AB1 WNK2 ADD1 LTV1 ATP5MG CKAP2 RBM25 PRPF8
Column: spectrum.03120-24-s0003.xlsx-NP-Accession; spectrum.03120-24-s0003.xlsx-NP-Unnamed_3

Genes (345): RPL7 EHD2 THRAP3 KRT75 RPS15 RPL31 HNRNPH3 HSPBP1 IMMT RPL27A ACTG2 MYL6 PTPMT1 CACTIN CORO2B RPL12 RPS17 TAF15 GCAT RPL30 NUP153 TPM3 PABPC1 RPL34 RRP1B MRPS12 H2AZ2 RPL39 ADD2 RBM25 DHRS7B HSPA5 COL1A1 HSP90AA1 ATP5MG BANF1 CFAP20 RPL3 RPL8 RPL35 RPS27 H1-10 EIF4H GULP1 ACTB SSBP1 RPS19BP1 PPIL4 PPIA NHP2 SNRPF CTTN RAI14 RPL36 SNRPD3 NSA2 PPP1CB SVIL ARPC4 CCDC86 KRT17 SNRPB2 PUF60 HNRNPH2 CDKN2A SSB ACAT1 RPL23A EFTUD2 DHX15 DDX17 CCDC59 CIRSR SNRNP27 MAP2 CNN3 RPL15 S100A10 ACP1 GNAI3 WDR83 FXR1 PXMP4 CWC25 ALYREF GAR1 HNRNPK RPL23 POLR2C ADD1 COXFA4 CNN2 NOP16 ZCCHC17 ACTR2 ELAVL1 POLDIP3 HSD17B12 MRPL15 UNC45A TUBB4B SNRPB THY1 PCMT1 DYNLL2 MAP7D1 RPL36A NUMA1 CRIPT POLR2H MAP4K3 RPS27A RPLP1 RNASEH1 RPL37A UBA52 LUC7L2 FLNB AURKA RPS28 DSTN TANC1 RPS2 LLPH CALM1 RPS3A HNRNPU IDH3G FYTTD1 KIF11 ATP5MF NOP56 RPL27 ARGLU1 KPNB1 RPL19 TPM1 JAKMIP2 SURF6 RPS24 SEC61B LUC7L EEF1A1 PDLIM7 RPL10A DKC1 RPL38 SLC25A5 RPL13 AHNAK2 RPS5 TUBA4A LSM14A PRDX1 EIF4A2 GNL3 POLR2B MYH9 LIMA1 MYO1B DSP RPS23 PKM CLIP2 ARPC5 ATP5F1C ERH RPL32 RPL24 ASF1A HSPA9 RPS3 RPS20 RPLP0 NUDT16L1 ATAD3A SDR16C5 ATP5F1B MAP4 ACTC1 FKBP11 PPIG DES ACTR3 FAM120A KRT12 RPS4X MARK3 TMCO1 HSPD1 IMP4 CAPZA2 DBN1 FAU RPS13 LMNB2 RPL28 YBX1 RCN2 MYO1D SUB1 MYL12B XDH MATR3 SLC25A11 RPLP2 MAP7D3 SNRPA1 PTBP1 RPL11 RPS10 SSRP1 ACTA1 RPS8 SRSF3 RPL18A BDH1 SF3A2 SLC25A6 RPS26 ARPC3 ARF1 CWF19L2 TMOD3 KRT6A LBR ACTL6A POLR2J SUN1 RPL29 TFAM ANXA2 RPS25 UTP14A RAN HSP90AB1 SSR4 SNRPD2 IQGAP3 SLC25A3 VIM SPTBN1 NONO CCT8 HNRNPM SYNPO CTSB CDC42 TCOF1 RBM27 ZC2HC1A MYH10 MYO1C SFPQ EFHD1 KRT19 RPS19 CTSZ SNRNP200 MPHOSPH10 RPL22 CLK4 RPS15A RPS14 CAPZB TUBA4B CHTOP PRPF38A CORO7 FTSJ3 CAVIN2 GAPDH TUBAL3 MRPL16 RPL21 LMNA RPL6 DNAJC9 SPTAN1 DECR2 LENG8 KRT10 NOLC1 CDK17 RBM39 NOL12 KRT20 RRS1 DHX35 SREK1IP1 MSN RPL14 KRT5 RPL7A ESCO2 UBAP2L POLR2L SERBP1 RPS16 EEF2 NPM1 EMP2 FARSA TUBA3E CAV1 ALDOB RPL10 HSPA8 ARPC2 RPL9 DDX5 RPL35A PPP2CA RPS29 PRPF8 CDK11A KRT15 ATP6V0E1 SPECC1 TPM4 PLS3 HSPA1A STAU1 GSN KPNA3 AHCY TRNT1 YWHAQ HNRNPA1 JUP SFSWAP NUCLEOLIN CCN1 PRPF38B MFAP1 VDAC2 HNRNPA2B1 HSPB1 HNRNPA3 MYO5A LUC7L3 SYNCRIP FRA10AC1 TUFM RBBP7
Column: spectrum.03120-24-s0003.xlsx-PB2-Accession; spectrum.03120-24-s0003.xlsx-PB2-Σ_Unique_Peptides

Genes (196): HSP90AB1 KRT5 HSP90AA1 HSPB9 GNL3 RPS14 GMFB RPL27A BPTF SLC25A24 EEF1B2 RPL10A RPS20 SPECC1 RPL7L1 EIF5A2 WDR83 UBE2N H3-3B RTN1 RBM25 ADSL RPL3 NKAP KRT12 CCT5 RPL24 ASF1A PPIA HSPB1 RPL34 VIM RPL37 AIFM1 ALDOB HNRNPK EEF1A1 CALR DNAJA2 RPS5 PHB1 PABPC4 RPL35A RPS26 PRDX1 HSPD1 RPS15 RPL31 RPL36 LMNB2 DSP SLC25A3 RPF1 KRT6A HSPA5 RPL8 TAF12 NME2 PXMP4 NOP16 S100A10 RNASEH1 DNAJC9 NSF YBX3 CCDC59 LSM14A RPS25 ANXA2 CTSB SEC61A2 RPL23 RPL21 ATP5F1B RPS3A RPS24 IARS1 VDAC2 LGMN RPS16 RPS15A MYH9 RPSA SDCBP LMNA NOP53 RPS23 GAPDH CHCHD4 ARF1 HSPA9 RPS12 LLPH RPL27 MYL12B SLC25A6 TAF8 AQP1 RPL7 ACTB CAP1 RPS2 RPL38 RPL18A RPS27A RPL13 RPL28 RPS19 CCT6A TUBB4B RPS27 RCN2 PKM SSR4 HSPA1A MRPS14 ERH TPI1 RPL7A TUBA3E PRDX3 JUP RUVBL1 HNRNPU RPS29 NUMA1 KPNB1 FYTTD1 RPL37A CSE1L TAF10 YWHAZ HNRNPH2 JAGN1 ATP5MG KRT19 RPN2 RPL23A SFXN3 RPL9 RPL22 TUBA4A ENO1 TAF7 RPL26 SSR1 RPL36A NSA2 CHTOP NUDT16 NOP56 RPS13 RPL32 RPL11 HSPA8 IMMT COX6C TUFM SMIM12 DSTN RPL35 ARL6IP4 RPS3 ATP5F1C CALM2 POLDIP3 RAN UQCC5 TAF4 MYL6 TAF5 RPS17 TAF9 CEP170 RPS10 ARHGAP8 KRT17 RPS8 CDC123 PGK1 WLS ACTL6B SLC25A5 DES GAR1 CCDC86 ACTA1 FAU HNRNPA1 RACK1 RPS4X TUBA4B KRT15 KRT20 RPS7 DHX35
Column: spectrum.03120-24-s0003.xlsx-Virus-PB1-Unnamed_2

Genes (75): EEF2 RPS23 RPL37A CHTOP RPL22 RPS6 RPS26 RPL10 RPL9 RPS15 RPL13 RPS28 RPL19 CKAP4 ATP5F1B RPL24 H2AZ2 RPS17 NPM1 SLC25A5 RPL36 RPS24 ATP6V0E1 RPL30 RPS8 RPS4X RPLP2 RPL18A ALYREF RPS3 TUBA3E RPL32 RPL35 RPL21 VIM RPL27A CSRP2 DSTN YWHAE RPS25 ACTA1 RPS27A RPS2 RPL38 SLC25A4 RPS15A DES RPS3A RPL39 PABPC1 RPS13 UBA52 RPL36A NME2 DDX41 RPL17 PRDX1 RPS14 RPL3 HSPA8 RPL23A RPL11 RPL27 RPL28 RPL31 ACTB RPL12 TUBA4B RPS16 RPL4 RPS20 RPL34 SLC25A6 YWHAZ RPL23
Column: spectrum.03120-24-s0003.xlsx-Virus-NP-GN

Genes (137): RPL36 RPL31 MRPL34 RPL19 RPS24 RBM39 DES RPL6 RPL4 RPLP2 TXN DSTN RPS13 RPS3 PPIG DNAJC9 MOV10 RPL38 RPL22 SLC25A4 PABPC1 RPL10 RPL21 RBM8A RPL17 RBM25 RPS26 HBE1 RPL7 KRT5 RPS15 RPS3A RPS16 SLC25A6 UBA52 RPL15 RPS8 RPL9 YWHAB RPL12 RPS29 RPL11 RPL27 TUBA4B ACTB RPS10 KRT17 KRT6A HSPA5 CHTOP YWHAQ RAP1B RPS5 RPL36A RPL27A GAPDH NPM1 RPL37A RPS2 PPIA RPL28 ATP5F1B RPLP0 BANF1 RPS27 RPS17 NME2 RPS21 HSPA8 CKAP4 RPL35 CFL2 RPL37 RACK1 ACTA1 RPL14 RPS15A RPSA RPS28 NOP16 RPS23 RPL7A SURF4 RPL30 RPL22L1 ANXA1 RPL3 GLIPR2 ANXA2 RPL18A RP9 RPS6 RPS12 ALYREF EEF2 RPS4X RPL34 CALM2 GNL3 VDAC2 RPL18 CCN2 RPL32 ELAVL1 RPS25 S100A10 H2AZ2 CSRP2 CCN1 HNRNPH2 PRDX1 DYNLL1 TUFM RPS19 YWHAH PABPC4 RPL39 RPL24 RPS20 YWHAE ATP5MK ENO1 RPS14 ATP6V0E1 KRT15 KRT19 KRT4 RPS27A VIM YWHAZ RPL23 FAU RPL23A TUBA3E RPL13 SLC25A5 DDX41
Column: spectrum.03120-24-s0003.xlsx-Virus-NP-GN_1

Genes (66): CAPN6 RFC5 BPIFB6 IPO9 YBX1 MMS19 BCAR3 SEC22A ERLIN2 LUZP1 PSMD13 AP2A2 PSMC2 MVP PSMA5 SUPT6H GCN1 CCT2 MYH10 WDR1 SSR1 AP3B1 HSPD1 GTPBP4 UBE2O EIF2S1 RAP1A AP2B1 CPNE3 GSN OTUB1 RPL15 PSMD1 DDX18 UPF1 NUBP2 HNRNPD STAT1 DDOST LGMN MYO1D PKM WDR43 NUMA1 ATAD3A PRKAG2 TWF1 AIMP2 CAPN2 DHCR24 POLR2C MYH9 IMPDH2 SLC25A39 PPP1CB COPA TOP1 RIN3 COL6A2 CSE1L SMC2 DDX1 RAB39B SUN1 CYB5R3 IARS1
Column: spectrum.03120-24-s0003.xlsx-PB1-Unnamed_2

Genes (120): AP2B1 CTSB IPO9 SRP72 WARS1 RSU1 PKM UGT2A3 RIN3 FAM120A RAB21 PSMD13 PABPC1 UPF1 COPA XPOT SEC22A PSMD1 BCAR3 EIF2S1 TWF1 PSMC1 MYO1D NUBP2 EIF6 LARS1 MMS19 RBM14 NPEPPS MYL6 ERLIN2 TPM1 MYH9 LUZP1 CPNE3 RFC5 SYNCRIP RAB5C NPM1 CSE1L WDR1 DDX1 TUBA3E JUP DYNC1LI1 SUPT6H ABCF2 ENO1 AIMP2 HNRNPR RAB39B RPL10A HNRNPD EIF3D CCT2 ACTA2 PSMA5 SRSF1 RPS3A SLC25A11 XPO5 PRDX3 PICALM XPO1 SSR1 LMNA PPP1CB PSMC2 WDR43 LGMN CAPN6 RPL10 ESYT2 LRPPRC SMC2 GULP1 RTCB IMPDH2 RAP1A CTSZ PRKAG2 MYH10 HNRNPA0 RPL15 DDX21 DHCR24 HNRNPK MVP SUN1 GTPBP4 NUMA1 OTUB1 USO1 AP3B1 COL6A2 STAT1 BPIFB6 CAPN2 UBE2O GCN1 SLC25A39 DDOST GSN NUP93 YWHAQ VIM IARS1 HSP90AB1 HSPD1 CYB5R3 DDX18 TOP1 IQGAP3 AP2A2 ATAD3A KPNB1 YBX1 VDAC2 UBA52 POLR2C
Column: spectrum.03120-24-s0003.xlsx-PB1-Unnamed_11

Genes (65): YWHAE FXR1 MYO6 LIMA1 ARPC1A MYO5A ATAD3A YWHAG ATP5F1A MYO18A RPL6 ENO1 LRRC59 FUS RPS7 CTTN HNRNPA3 HNRNPA1 RPL18A PDHX IMMT RAN TUBA4A RACK1 CORO2B RPL8 UBAP2L KHDRBS1 TPM4 HNRNPA2B1 GNAI3 RPL7A HNRNPM RPLP0 CALR RPS4X OCIAD1 RPS8 DLAT PEX5 ARPC1B LDHA CECR2 YWHAZ EIF4A3 SQSTM1 PA2G4 SYNCRIP RTCB PLS3 RPS11 EIF4A2 HSPA8 RPL4 IGF2BP1 HSPA5 HSP90B1 HNRNPDL CKM RPS3A PLG PPP2CA LNPK MYO1D RPS25
Column: spectrum.03120-24-s0004.xlsx-PA-Unnamed_2

Genes (57): PSMC1 SLC25A11 PRDX3 RBM14 XPO1 SRP72 LMNA NUP93 DARS1 HNRNPK SRSF1 JUP DYNC1LI1 XPO5 RAB21 KPNB1 TPM1 HSP90AB1 USO1 VDAC2 LRPPRC PABPC1 HNRNPR YWHAQ CTSZ UGT2A3 RPS3A UBA52 HNRNPA0 RPL10 SYNCRIP GULP1 XPOT DDX21 ENO1 RAB5C PICALM ESYT2 NPEPPS ABCF2 MYL6 EEF1A1 FAM120A CTSB RPL10A RTCB LARS1 EIF3D IQGAP3 VIM WARS1 NPM1 EIF6 ACTA2 PCBP1 RSU1 RBM4B
Column: spectrum.03120-24-s0004.xlsx-PB1-Unnamed_2

Genes (204): FLNB RPL24 MAP2 CRIPT HSPBP1 LMNA UNC45A PPP1CB MYO1D ACTA1 SFPQ ARPC5 SPTAN1 PLS3 CDK17 PCMT1 NUDT16L1 ATAD3A SVIL TMOD3 ACP1 ARPC4 CDK11A EEF2 RAN MYO1B HNRNPH2 NOL12 SYNPO CAPZB MATR3 NUP153 GNAI3 ASF1A ZCCHC17 NSA2 PXMP4 ESCO2 ACTR2 AURKA SEC61B NUCLEOLIN SNRPB2 SERBP1 MYO1C SNRPF TUFM ADD1 GMNN YWHAQ PUF60 COXFA4 TAF15 EEF1A1 PRPF38B SREK1IP1 LUC7L2 CAPZA2 PTBP1 MRPL16 CCDC59 RPS8 RPL11 DYNLL2 SPTBN1 ATP5F1B PRDX1 ARF1 POLR2H YBX1 LBR UBA52 HSPA8 POLR2B CLK4 HNRNPA3 KRT12 HNRNPM EIF4A2 CORO2B MARK3 DNAJC9 DBN1 PRPF38A MAP7D3 RRP1B CACTIN RPS5 CALM1 DHX15 HNRNPA2B1 POLDIP3 CLIP2 FXR1 LLPH LIMA1 RCN2 MSN CCT4 SSB CNN2 TANC1 VDAC2 ACTR3 HSPB1 LUC7L3 MFAP1 PPIL4 HNRNPH3 KPNA3 NUMA1 PPIG HNRNPA1 PABPC1 SNRNP200 SPECC1 CTTN SNRPB RPS28 RPL12 DDX17 SSR4 SSRP1 ELAVL1 HSPA1A SFSWAP NPM1 POLR2C RPS19BP1 PCBP2 HSPD1 GAPDH PDLIM7 MAP4 EMP2 CFAP20 LUC7L CCT8 SNRPA1 ARPC2 NONO ARPC3 WDR83 GSN EFHD1 LENG8 COL1A1 CCDC86 CIRSR RPL8 CWF19L2 BDH1 TRNT1 SUB1 ACAT1 KRT15 FRA10AC1 CNN3 CTSB ANXA2 PPP2CA ADD2 ATP5F1C RPLP0 EHD2 DDX41 DDX5 FARSA GAR1 XDH EFTUD2 SSBP1 MYO5A PRPF8 KIF11 DECR2 SYNCRIP SLC25A11 CAV1 KPNA6 HNRNPK BANF1 ERH DHRS7B GULP1 NOLC1 FYTTD1 SRSF3 POLR2J RBM27 RPS2 LMNB2 SF3A2 KRT5 PTPMT1 SNRPD3 FAM120A GCAT SNRPD2 RAI14 STAU1 DHX35 TFAM RPLP2
Column: spectrum.03120-24-s0004.xlsx-PB2-Unnamed_2

Genes (148): NOB1 DNTTIP2 SNRNP27 PRPF38A PPIB BCLAF3 IL36RN CACTIN INPP5A NSA2 MOV10 SFPQ MPRIP EFHD1 TAF3 ADD1 RPL17 CDK11A EIF4A3 FXR1 TIMP3 IMMT PRPF38B PABPC1 KPNB1 MATR3 RPS12 CSRP1 CDC123 CKAP2 HNRNPH2 HNRNPH3 RPLP1 MAP2 DHX35 TAF5 ESCO2 SVIL ANXA2 TAF2 UTP4 PCBP2 CWF19L2 SNW1 CNN2 UTP3 RPL12 SRSF11 CNP MAP7D3 DYNLL2 TAF1 RPL7L1 LIMA1 CNN3 PURB LUC7L NUDT16L1 GSN RPS29 HIP1 PUF60 RSRC2 R3HDM1 SSB ESF1 HNRNPA3 TAF15 THYN1 IMP4 G3BP1 PPIL4 CHCHD3 KPNA3 FIP1L1 SNRPA1 HSPD1 SPTBN1 DDX41 NKAP RACK1 TFPI PRPF6 SF3B1 LUC7L3 SSBP1 MFAP1 EMP2 TCP1 VDAC2 SNRPD1 POLDIP3 EIF4H YWHAQ HNRNPA2B1 LUC7L2 SF3B6 SPTAN1 YBX1 SRSF3 TBL3 ACTR2 MYO5A RAP1A AP3S1 DBN1 CORO2B HNRNPK CCT4 ELAVL1 PRDX1 CAPZA2 ITGA6 DDX6 PRPF3 GAR1 JAKMIP2 PNO1 CDK17 TPM2 NUCLEOLIN LARP7 RBM33 KRR1 RPLP2 PPP1CB GMFB LGMN SP2 RAI14 DDX3X CNBP NOL12 UNC45A WDR83 TAF8 ARPC4 GNAI3 SFSWAP PRPF8 CASC3 RBM4B SLC25A3 ENO1 MAP4 EEF1A1 RPL36 SUB1
Column: spectrum.03120-24-s0004.xlsx-NP-Unnamed_2

Genes (64): CALM2 MRPL34 VDAC2 KRT15 RPL22L1 RPS24 RPL6 ANXA2 ANXA1 RPL14 EIF5A TXN RPS29 KRT4 CFL2 RPL18 NOP16 RPS5 RPS10 KRT5 CCN2 DNAJC9 KRT17 BANF1 RPS27 HSPA5 GNL3 RPS12 KRT19 RBM39 ATP5MK RP9 TUFM RPL37 GLIPR2 S100A10 ENO1 PPIA RPSA SURF4 KRT6A ELAVL1 RACK1 RPS19 RPL7A CCN1 YWHAQ FAU RPLP0 RPL15 PABPC4 HNRNPH2 RAP1B YWHAH GAPDH YWHAB RPS21 RPL7 RBM25 DYNLL1 PPIG MOV10 HBE1 RBM8A
Column: spectrum.03120-24-s0004.xlsx-Virus-NP-Unnamed_2

Genes (58): NME2 HSPB1 RPN2 RCN2 RPL7 S100A10 SLC25A24 AIFM1 MRPS14 IARS1 CDC123 FYTTD1 GMFB WLS CKAP4 S100A4 SSR4 CCDC86 ERH KPNB1 CTSB RPL35A TAF7 ATP5F1C TAF12 CCT6A JAGN1 HNRNPH2 EEF1B2 DAD1 PABPC4 SPECC1 DNAJA2 CHCHD4 ATP5F1B RPL10A FGFR4 SEC61A2 SFXN3 TAF10 LLPH CSE1L GAPDH RPS12 UBE2N LMNB2 CALR CCT5 LGMN TBP RTN1 RPL8 NKAP RPS15A CAP1 PKM RAN ARL6IP4
Column: spectrum.03120-24-s0004.xlsx-Virus-PB1-Unnamed_2

Genes (428): TMOD3 ZCCHC17 RPL37 LMNA LENG8 PLG SF3B1 SNW1 RSRC2 UTP4 CKM PNO1 ATP5F1A HSPB1 SNRNP200 MAP4 RAB5C RPS8 WARS1 THYN1 DARS1 R3HDM1 DHX35 ITGA6 DHRS7B RPS11 CNBP ACP1 TFAM CNP RRP1B XPO5 SNRPB2 RAP1B SNRPA1 PPIL4 LMNB2 HNRNPK TIMP3 DLAT HNRNPDL KPNA6 PPIG ARPC1B SLC25A11 CCT4 HSPA1A YWHAE EIF4A3 MYO18A ACTA2 GAR1 RPL35A RPL7L1 RPS28 TPM4 CAV1 HIP1 DNAJA2 CAPZA2 RPS12 LUC7L2 CHCHD3 CCT6A SFPQ NOB1 TUFM UGT2A3 EHD2 FXR1 VIM RPLP1 COXFA4 RPS21 RTN1 ADD2 NPM1 BDH1 GMNN SQSTM1 CKAP4 TPM1 AIFM1 RPS19BP1 CAPZB KRT17 KRT6A NONO ERH SP2 TAF2 RPS2 SRSF11 RPL15 PRPF8 NUP93 LRPPRC RBM25 YWHAZ ENO1 ARPC4 SVIL FAM120A MRPL34 CNN2 TBL3 DAD1 SPECC1 RPSA ARF1 EEF1A1 PDLIM7 CWF19L2 RPS3A PPP2CA LUC7L3 CFAP20 CLK4 DDX17 NOP16 NUCLEOLIN HNRNPH3 RBM39 RACK1 XDH TXN PDHX RPS15A TPM2 SEC61A2 ADD1 YWHAQ SURF4 MYO1D RPL7 RPS10 RPS7 S100A4 FYTTD1 ATAD3A RPLP0 DDX21 RPL24 UNC45A RPS5 MOV10 DBN1 RBM4B CDC123 MATR3 CCDC86 MRPS14 CECR2 PA2G4 UBAP2L RPS19 HNRNPR GAPDH TANC1 VDAC2 CCN2 ABCF2 WLS SSB SYNCRIP EIF4A2 IQGAP3 G3BP1 OCIAD1 PUF60 GSN HSPBP1 POLR2H NSA2 MAP2 ARL6IP4 GLIPR2 RSU1 TAF5 UBA52 SNRNP27 PEX5 STAU1 SFSWAP DYNLL2 ATP5F1B USO1 PPP1CB GNL3 CDK17 SRSF1 CSE1L AP3S1 INPP5A HSP90AB1 DNAJC9 RPS4X ATP5F1C MYL6 CFL2 EFTUD2 EEF2 FUS RAN DDX5 PLS3 HNRNPM PRPF38A DYNC1LI1 EMP2 SREK1IP1 LUC7L PTBP1 CCDC59 HSPA8 SNRPD2 HBE1 GULP1 CSRP1 KRR1 AURKA RPLP2 HNRNPA3 POLR2B JAGN1 YWHAH RPS25 YWHAB SERBP1 PCBP2 HSP90B1 S100A10 SYNPO RTCB HSPD1 RAP1A RPS27 DNTTIP2 LARS1 KHDRBS1 IARS1 KRT5 SNRPD3 KPNB1 CCN1 TAF1 PPIB RPS24 HNRNPH2 SFXN3 RP9 SNRPD1 JAKMIP2 NOLC1 RPL7A RAI14 HSPA5 PRDX3 RPL10 LIMA1 PURB ARPC2 PICALM NUMA1 MYO1C LGMN RBM8A CASC3 DDX6 ACTA1 JUP KRT4 XPOT SRSF3 PRDX1 BCLAF3 DYNLL1 PABPC4 EIF6 BANF1 YBX1 EFHD1 TAF15 DDX41 ACAT1 GMFB FARSA SEC61B UBE2N NUDT16L1 TAF3 GCAT CCT5 LDHA UTP3 RBM33 IMMT ESYT2 CIRSR CACTIN RPL8 DHX15 CORO2B CKAP2 TBP PRPF38B NKAP IL36RN EIF5A DDX3X RPS29 KIF11 NME2 MSN SLC25A24 SUB1 GNAI3 ELAVL1 MYO6 TUBA4A ANXA1 FAU HNRNPA0 POLR2C TAF12 SPTBN1 NOL12 MRPL16 CALM1 RBM14 RPL18A KPNA3 HNRNPA2B1 EIF3D PABPC1 RPN2 RPL18 RPL36 ACTR3 FLNB MAP7D3 YWHAG POLR2J CTSZ KRT19 SF3A2 MYO5A KRT12 PSMC1 RCN2 RPL12 CHCHD4 LLPH SNRPF RPL10A RBM27 SF3B6 SLC25A3 ASF1A PRPF3 ATP5MK SPTAN1 RPL22L1 WDR83 HNRNPA1 RPL4 PPIA SSBP1 LARP7 IGF2BP1 ESF1 NPEPPS SSRP1 KRT15 XPO1 COL1A1 PCBP1 TAF8 RPL6 CLIP2 MARK3 TAF10 TCP1 CRIPT CTTN TFPI FIP1L1 CNN3 EIF4H RPL14 DECR2 TAF7 PTPMT1 MYO1B FRA10AC1 ACTR2 LNPK SNRPB PRPF6 CDK11A FGFR4 ARPC5 PKM POLDIP3 LBR TRNT1 MFAP1 ESCO2 RPL11 ARPC1A RPL17 CTSB CALM2 CCT8 SRP72 MPRIP SSR4 ANXA2 RAB21 PXMP4 LRRC59 CALR CAP1 IMP4 NUP153 PCMT1 EEF1B2 ARPC3
Column: spectrum.03120-24-s0006.xlsx-Table_S3A-Table_S3A_Comparison_of_host_factors_identified_in_this_study_with_those_identified_in_the_indicated_studies

Genes (222): RPL15 ACP1 RBM27 RPLP2 PTBP1 WLS SLC25A3 CFL2 POLR2B CNBP RPL37 ARPC3 ARF1 CNN2 RSRC2 SF3B6 DNAJA2 ACTR3 MRPL34 KRR1 SEC61A2 MARK3 RPS7 CLK4 AURKA RPS19 PRPF38A SNRPD2 R3HDM1 HNRNPK LDHA GNL3 LMNB2 PA2G4 PXMP4 NPM1 TAF8 ARPC5 CTTN YWHAQ RPL11 RPL24 FIP1L1 AIFM1 DYNLL2 CCDC59 RPS2 DDX3X SFXN3 EIF4A3 ERH PPIL4 BANF1 NOB1 ADD1 SRSF3 TAF7 CHCHD4 SQSTM1 EEF2 NOP16 GCAT TAF15 CFAP20 RPLP1 YWHAZ TBL3 PRPF3 ELAVL1 RPL36 DNAJC9 CAPZB HNRNPA2B1 YWHAH GAR1 PRDX1 ARPC4 SNRPD3 RPS27 PDLIM7 EMP2 ACTR2 PRPF38B CNN3 ARPC2 STAU1 RPS4X VIM HNRNPM RTN1 SNRPB HSPA5 ENO1 SNRPB2 TRNT1 ACAT1 PPIA SLC25A24 POLR2C CCT8 ARPC1A MFAP1 DDX5 CTSB HNRNPH3 SUB1 POLR2H CDK11A RPL8 TIMP3 RPS12 RPLP0 SNW1 YWHAB RPL7L1 RPL22L1 MYO1B CDC123 CAV1 RPL6 LUC7L RPN2 NOLC1 PLS3 SYNCRIP OCIAD1 POLDIP3 TMOD3 RPS21 THYN1 RPS25 ASF1A SSB CALR POLR2J G3BP1 CORO2B NME2 SURF4 UBE2N IGF2BP1 NUP93 LRRC59 IMMT ATP5F1A YWHAG LUC7L3 HNRNPDL LNPK CCT6A RPS3A PKM NOL12 NSA2 PCMT1 TFPI LBR INPP5A ATP5F1C SEC61B LMNA FAU MATR3 TUBA4A SNRPF ITGA6 COXFA4 LIMA1 JUP RBM25 VDAC2 PEX5 JAKMIP2 KPNA3 HNRNPA1 ARPC1B GNAI3 EFHD1 CCN1 UTP3 RPL35A GAPDH CCN2 RPL14 RPS10 EIF4A2 TXN YBX1 DDX6 EIF4H LGMN RPS8 FYTTD1 ZCCHC17 PDHX RAP1B S100A10 SSBP1 CNP LUC7L2 CDK17 SNRPA1 RPS15A CRIPT LLPH CAP1 HSP90B1 ATP5MK LARP7 YWHAE GMFB PRPF6 GULP1 SPECC1 TAF12 MYL6 PPP2CA RPL7 RPL4 RPL18A RPSA SNRNP27
Column: spectrum.03120-24-s0009.xlsx-Table_S6A-Table_S6A_The_results_of_flow_cytometric_analysis_of_231_host_genes

Genes (29): JAKMIP2 SNRNP27 IGF2BP1 CDK11A JUP TIMP3 LARP7 RPS15A HNRNPA1 VIM ACP1 NOB1 LUC7L3 HNRNPH3 RPL14 NUP93 RPS10 FYTTD1 CNP GNAI3 FAU NPM1 DDX3X PEX5 CAP1 LUC7L RPS7 CALR UBE2N
Column: spectrum.03120-24-s0009.xlsx-Table_S6B-Table_S6B_Relative_polymerase_activity_of_29_host_genes_that_significantly_affect_influenza_virus_replication

Paper: PMC12211069
